Paper: PMC6499783
Gene lists read by software from the paper's tables and supplementary files (Rummagene). Names were converted to human gene symbols, whatever the organism studied; row order is not kept.

Column: 41467_2019_9860_MOESM6_ESM.xlsx-Sheet1-Unnamed_3; 41467_2019_9860_MOESM5_ESM.xlsx-Sheet1-Unnamed_3; 41467_2019_9860_MOESM11_ESM.xlsx-Sheet1-Unnamed_1; 41467_2019_9860_MOESM3_ESM.xlsx-Sheet1-Unnamed_4
Genes (13): DYM, ADAMTSL3, SOX9, BCKDHB, CHRDL2, CTDSP2, HHIP, COL11A1, WNT4, ERC2, GDF5, SH3GL3, TBX4

Column: 41467_2019_9860_MOESM8_ESM.xlsx-Sheet1-Unnamed_10
Genes (6): COL11A1, HHIP, GOLGA6L4, SOX9, NACA2, DYM
